Source: Rummagene, which extracts columns of genes from supplementary tables. Genes are given as human symbols even where the study used another organism, and not in the table's order.

Genes (843): AAR2, AASS, AATF, ABCA1, ABCG1, ABHD13, ABL2, ACAA2, ACOXL, ACSS3, ACTA2, ACVR2B, ADAM11, ADAMTS1, ADCK1, ADCY1, ADGRB2, ADGRB3, ADGRL3, ADI1, ADRM1, AFF4, AGO2, AHSA1, AK5, AKT3, ALDH1A2, ALDH1B1, ALDH1L2, ALG1, ALG8, ANKRD1, ANKRD36C, ANXA3, AP2B1, APMAP, ARFGAP1, ARGLU1, ARHGAP32, ARHGEF6, ARL17B, ARRB2, ARRDC4, ARSB, ASH1L, ASIC1, ASNS, ASXL3, ATAD3B, ATP2B4, ATP5MC1, ATP6V0B, ATP6V1G1, ATPSCKMT, AURKB, B2M, B3GLCT, B4GALNT1, B4GALNT4, BAG3, BAMBI, BARX1, BARX2, BATF3, BAZ2B, BEX1, BEX3, BFSP1, BHLHE40, BHLHE41, BICC1, BIRC5, BIVM, BLMH, BLOC1S4, BLTP1, BMPER, BRMS1, BRSK1, BRSK2, BTAF1, BTG2, C11orf96, C1GALT1C1, C1QBP, C21orf58, C8orf34, CACNB4, CADM1, CALR, CARMIL2, CARS1, CARS2, CASC3, CASP8AP2, CAVIN4, CBL, CBR1, CCDC3, CCDC43, CCDC86, CCN2, CCNB2, CCND1, CCND2, CCNL2, CCNT1, CCT2, CCT4, CCT7, CD109, CDC16, CDC20, CDC42EP2, CDC6, CDCA3, CDHR1, CDK12, CDK6, CDKL2, CDKN2C, CDKN3, CECR2, CELF2, CELSR3, CEP15, CEP170, CHAC1, CHAMP1, CHORDC1, CILP2, CISD3, CLK2, CLU, CLVS2, CNTN1, COA3, COL3A1, COL4A1, COL5A2, COLGALT2, COMMD10, COMMD9, COPRS, COPS3, COQ10A, COX10, CPPED1, CPQ, CPT1A, CRELD2, CRIM1, CRIP2, CRK, CRLF3, CRPPA, CTSC, CTSF, CTSV, CTSZ, CUL7, CWC25, CXCL16, CXCR4, CXXC4, CYBA, DBF4B, DCAF13, DCAF16, DCHS1, DCLK1, DCPS, DCXR, DDB2, DDIT4, DDX17, DDX39A, DDX52, DERL2, DHRS11, DHRS13, DHRS2, DHRS3, DHRS7B, DIAPH2, DIRAS1, DIXDC1, DLL1, DMAC2, DMRTA2, DNAJA1, DNAJB1, DNAJB12, DOCK11, DOCK3, DOHH, DPF2, DPH1, DPH2, DPP4, DPYSL4, DTL, DTNA, DTYMK, DUSP14, DYNLL1, DYNLL2, DZIP1, EBF2, EBF4, EBNA1BP2, EDARADD, EFNA3, EFNB2, EFR3A, EIF2B3, EIF4EBP1, EIF5A, EIF5AL1, ELAC2, ELF4, ELK3, EMC3, EMC7, EMILIN2, EML6, EMP1, ENDOD1, ENPEP, EPB41L4B, EPDR1, EPHA5, EPHA6, EPHB6, EPHX1, EPPK1, ERAL1, ETFA, ETFB, EXT2, EYA1, FA2H, FABP5, FAIM, FAM131C, FAM161A, FAM219A, FAM222A, FAM43B, FAM50B, FAT4, FBN2, FBXO32, FDFT1, FDPS, FGFRL1, FLT3, FMNL2, FNBP4, FNDC10, FNDC4, FOXA1, FOXF1, FRRS1L, FSCN1, FTL, FZD2, GABARAPL1, GAL, GALK1, GALNT12, GALNT13, GATA6, GBA1, GBE1, GDF7, GEMIN4, GFI1, GFRA3, GHDC, GHITM, GJC1, GLOD4, GNAI2, GNAZ, GOLGA8A, GOLGB1, GOSR1, GOT2, GPATCH8, GPC2, GPC6, GPM6A, GPR137C, GPR153, GPR161, GPR50, GPR85, GPRIN3, GPS1, GPX1, GPX3, GRTP1, GRWD1, GSTK1, H6PD, HACE1, HACL1, HAND1, HAX1, HDAC9, HDHD3, HERC5, HES4, HES5, HIGD1A, HK2, HMCN1, HMGCR, HMGCS1, HMGN2, HMGXB4, HMOX1, HOXB6, HOXB9, HOXD13, HPSE, HS6ST2, HS6ST3, HSF2, HSP90AA1, HSPA12A, HSPA1B, HSPA8, HSPBP1, HSPH1, HTATIP2, IBTK, ICAM5, IDI1, IER3, IFI27L1, IFITM2, IGFBP4, IGFBP5, INA, ING3, INO80C, INPP5K, INSIG1, IQCB1, IQCC, IRAK2, ISOC1, ISOC2, ITGA4, ITGAE, ITPKB, IVNS1ABP, JARID2, JDP2, JOSD2, JUN, JUND, KCNJ4, KCNQ2, KIAA0232, KIAA1549L, KIF18B, KIF1B, KLF8, KLF9, KLHL4, KRT10, L3MBTL3, LACTB2, LAGE3, LAMP1, LANCL2, LASP1, LCA5, LDLR, LGALS3BP, LHX2, LIG4, LINGO1, LMAN2L, LMX1B, LOX, LPAR1, LPCAT4, LRATD2, LRP8, LRPAP1, LRRC40, LSM10, LTN1, MACROD2, MAML2, MAMLD1, MAP1B, MARCHF5, MARCKS, MARVELD2, MAT2B, MB21D2, MBD3, MBTD1, MED1, MED24, MEX3A, MEX3B, MGAT3, MGAT5B, MIB1, MID1IP1, MIEF1, MIEN1, MINAR1, MLLT11, MMADHC, MON1A, MRM1, MRPL1, MRPL15, MRPL3, MRPL39, MRPL45, MRPL54, MSI1, MSMO1, MSX2, MT-CO2, MT-CO3, MT-CYB, MT-ND1, MT-ND2, MT-ND3, MT-ND4, MT1X, MT2A, MTCL2, MTHFD2, MTHFS, MVD, MXI1, MYADM, MYB, MYBBP1A, MYC, MYD88, MYDGF, MYO1D, MYO7A, NANS, NAP1L3, NAPRT, NBR1, NCOA5, NCR3LG1, NDUFA9, NDUFAF1, NFATC4, NHERF1, NHLH2, NIPSNAP1, NKX3-2, NLE1, NME5, NMI, NOC2L, NOC4L, NOL10, NOL4, NOS2, NPTX2, NQO1, NR2F1, NR4A1, NRARP, NREP, NRN1, NRP1, NRTN, NSDHL, NSF, NSFL1C, NUP37, NXN, OAS3, OAT, ODC1, OGDHL, OPN1SW, ORMDL3, OTUD1, OTX2, P4HB, PABPC4L, PAFAH1B3, PAIP2B, PAK2, PAPLN, PAQR6, PAQR8, PAX2, PAX7, PCBD1, PCDH10, PCDH17, PCDHGC3, PCGF2, PCID2, PDCL3, PDE10A, PDGFA, PDHB, PDK1, PEA15, PEMT, PERP, PFN1, PHACTR4, PHF11, PHF21B, PHF6, PHGDH, PIGU, PIGW, PIK3R3, PIMREG, PLA2G7, PLAG1, PLAGL1, PLEKHG1, PLOD1, PLPPR3, PMF1, PMS1, PNRC1, POC1A, POLA2, POLDIP2, POLE4, POP4, POPDC1, POU2F1, POU3F2, POU3F3, POU4F1, PPIF, PPP1CA, PPP1R3G, PPP4R4, PPT1, PRAME, PRDX1, PRDX3, PRNP, PRR14L, PRRG4, PRSS23, PRSS27, PSAT1, PSMB3, PSMB6, PSMC3, PSMC4, PSMC5, PSMD11, PSMD3, PSMD8, PSME1, PSMG1, PTGFR, PTPN6, PTPRD, PTTG1IP, PTX3, PUDP, PURB, PWP1, QPRT, RAB20, RAB26, RAB32, RAB34, RAB3B, RABEPK, RAI2, RANGRF, RAP2A, RARA, RARB, RASGEF1B, RASL10B, RBM26, RBM42, RBP1, RBPMS2, RCBTB1, RCBTB2, RET, RFC1, RFFL, RFK, RFXAP, RHOG, RLIM, RND2, RNF135, RORB, RPA1, RPL19, RPL22L1, RPL23, RPL23A, RPL26, RPP40, RPRM, RPS6KA4, RRAGD, RRP12, RRP9, RUNX1T1, RXYLT1, SACK1B, SACK1D, SAMD8, SAMHD1, SBK1, SCD, SCIN, SCML1, SCN3B, SCN9A, SCO2, SCYL1, SDSL, SEC11C, SEC63, SEMA3B, SEMA3D, SEPTIN9, SERPINH1, SERTAD1, SH2D5, SH3GL2, SHANK3, SHISA3, SHISAL1, SHMT1, SHMT2, SHPK, SHROOM3, SIGIRR, SINHCAF, SLC13A3, SLC16A14, SLC1A3, SLC1A4, SLC25A20, SLC25A39, SLC29A2, SLC2A3, SLC33A2, SLC35F1, SLC39A10, SLC3A2, SLC46A1, SLC4A4, SLC6A15, SLC6A9, SLC7A11, SLC7A5, SLITRK3, SLITRK5, SMAD7, SMARCE1, SMYD2, SMYD5, SNAI2, SNAP91, SNCA, SNPH, SNRPB, SNX19, SOD1, SOX2, SOX21, SOX4, SP110, SPAG5, SPICE1, SPOCK3, SPON1, SPR, SPRY1, SPRYD4, SQLE, SREBF2, SRM, SRSF5, SS18L1, ST8SIA4, STARD3, STARD4, STARD9, STEAP3, STIP1, STK31, STX16, SULF1, SUPT4H1, SUPT6H, SUZ12, SVEP1, SYNGR1, SYNGR2, SYNRG, TAB3, TADA2A, TAF15, TAX1BP3, TBC1D32, TBCD, TCAIM, TCEAL9, TEAD2, TEAD4, TEFM, TERT, TET1, TEX261, TFDP1, TFPI, THNSL1, THOC7, TIGD3, TIMM10, TIMP3, TJP2, TK1, TMBIM4, TMED3, TMED8, TMED9, TMEM100, TMEM129, TMEM178B, TMEM255A, TMEM256, TMEM41B, TMEM98, TMEM9B, TMTC4, TMUB2, TNFRSF10D, TNNT1, TP53I3, TP53RK, TRAF4, TRIM5, TRIM58, TRMT61A, TRUB2, TSHZ1, TSHZ2, TTC27, TUBB4B, TUBGCP3, TWF2, TXNDC17, TXNIP, TXNRD1, UBAC2, UBB, UBE2C, UBE2R2, UBL7, UBXN8, UCHL1, UFC1, ULBP1, UNC5B, UNG, UPF3B, UQCRC1, UTP6, UVSSA, VCP, VEGFB, VGLL3, VHL, VIPR1, VMA12, WASF3, WASHC3, WHRN, WIPF2, YIPF1, YWHAE, ZBBX, ZBTB41, ZC3H12B, ZC3H6, ZC3HAV1L, ZDBF2, ZDHHC16, ZFP36L1, ZGRF1, ZKSCAN1, ZKSCAN8, ZMAT3, ZNF121, ZNF207, ZNF320, ZNF354B, ZNF362, ZNF396, ZNF436, ZNF449, ZNF467, ZNF483, ZNF496, ZNF501, ZNF503, ZNF536, ZNF595, ZNF618, ZNF623, ZNF692, ZNF700, ZNF77, ZNF804A, ZNF83, ZNF85, ZNHIT3, ZNRD2, ZNRF3, ZPR1, ZSCAN12, ZSCAN30
Column: 41467_2017_1359_MOESM5_ESM.xlsx-f-MiPs_vs_MAB-MiPs_mRNA-Unnamed_0
Caption: found 905 genes differentially expressed between fibroblast-derived MiPs and MAB-MiPs (Fig. 3e, Supplementary Data **2**)  Supplementary Data 2

Genes (1034): AAR2, AASS, ABCA2, ABCA3, ABHD14A, ABI3BP, ABLIM3, ACADM, ACBD4, ACLY, ACOT9, ACOX2, ACP1, ACSBG1, ACSL4, ACSS2, ACTN2, ACTR1B, ACVR2B, ADAMTS2, ADAMTS9, ADAMTSL5, ADAT3, ADCY1, ADCY3, ADGRB2, ADI1, ADPRS, ADSS1, AEN, AFAP1, AGAP2, AGO2, AHCYL1, AK7, AKAP7, AKT3, ALDH1A2, ALDH3A1, ALDOA, ALDOC, ALG1, ALG14, ALG2, ALKBH1, ALKBH8, ALOX15B, AMN1, ANKMY1, ANKRD37, ANKRD9, ANP32A, ANP32E, AP5Z1, APEX2, API5, APLP1, ARC, ARFRP1, ARHGAP19, ARHGEF10, ARHGEF6, ARK2C, ARL3, ARL4D, ARMH4, ARNT, ARPC4, ARRDC3, ARSL, ASAP3, ASB1, ASB6, ATAD3B, ATAD5, ATF5, ATL1, ATMIN, ATP1B2, ATP6V0E1, ATP8B3, AVEN, AZIN1, B3GAT2, B3GAT3, B3GNT8, B4GALNT4, B4GALT6, B4GALT7, BCL6B, BEND4, BFSP1, BLNK, BLOC1S3, BMP6, BNIP3L, BRF2, BRMS1, BRSK1, BRSK2, C14orf132, C16orf86, C1QL1, C1orf56, C2orf68, C3, C3orf62, C5AR1, C8orf88, C9orf43, CA11, CACNB4, CALU, CAMK1D, CAMKK1, CAPN12, CARD6, CASP7, CBX1, CBX6, CC2D2A, CCDC178, CCDC28B, CCDC40, CCDC74A, CCDC74B, CCDC86, CCN1, CD19, CD83, CD8A, CDC45, CDH23, CDHR1, CDK19, CDKN2AIP, CENPH, CENPQ, CEP57L1, CFAP70, CFI, CFP, CHGA, CHKA, CHPF2, CHST10, CHST15, CIART, CLCN2, CLCN4, CLDN6, CLK1, CLN6, CLP1, CMTR2, CNN2, CNTN1, COA3, COA6, COL12A1, COL13A1, COL15A1, COL16A1, COL23A1, COL27A1, COL6A5, COPB2, CPAMD8, CPM, CPT1A, CRAT, CRHR1, CRIM1, CRIP2, CRLF1, CRYGD, CRYL1, CSDE1, CSRP2, CTF1, CTIF, CTSB, CTXN1, CUL4B, CXCL11, CXCL8, CXorf38, CYB561D1, CYFIP1, CYP26B1, CYP27B1, CYP4F2, CYP51A1, DAAM1, DAB1, DAZAP2, DCAF4L1, DCHS1, DCT, DCTN2, DDX20, DDX28, DDX49, DDX56, DERL2, DGKH, DHPS, DHRS2, DHTKD1, DHX34, DHX37, DLG4, DMAC1, DMGDH, DNAH17, DNAJB5, DNAJC2, DNAJC30, DNM1, DNTTIP2, DOCK4, DOHH, DOLK, DPH2, DPYSL5, DRC3, DRC8, DTNA, DUSP15, DUSP2, DUSP9, DYNC2H1, DYNLL1, E2F5, EBF2, EBF4, ECM1, EDIL3, EEF2K, EFHD1, EFNA2, EID2B, EIF5, ELAC1, ELSPBP1, EMC10, EMC6, EMILIN2, EML2, EML3, EMP1, EMSY, ENO2, ENTPD4, EOMES, EPDR1, EPHA4, EPHA6, EPHX4, ERLEC1, ERMN, ESPNL, ESYT2, ETV4, ETV5, EXOC2, EXOSC4, EXTL3, F12, F8, FAAH, FADS1, FAHD2A, FAM131A, FAM174C, FAM199X, FAM216A, FAM219A, FAM50B, FAS, FBXL15, FBXL16, FBXO10, FBXO2, FBXO36, FCGBP, FDFT1, FDPS, FDXACB1, FDXR, FEN1, FERMT1, FES, FHL1, FICD, FKRP, FLAD1, FLNA, FLOT1, FMOD, FN1, FOXP3, FRAT2, FRMD3, FRMPD2, FSCN1, FSD1, FXN, G0S2, GAA, GABARAPL1, GABBR2, GABRD, GALK1, GALNT16, GAN, GAPDH, GAS7, GASK1B, GDAP1, GDF15, GEMIN6, GEMIN7, GFER, GFI1, GFPT2, GK5, GLIS3, GLS2, GLT8D2, GMFB, GNAL, GNE, GNG2, GNMT, GOLGA2, GPATCH2L, GPATCH4, GPC2, GPC4, GPCPD1, GPD2, GPI, GPNMB, GPR155, GPR161, GSK3B, GXYLT2, H1-0, H1-4, H2AC13, H2AC20, H2AC6, H2BC17, H3C10, H3C2, H4C11, H4C5, H4C8, HACD1, HAGHL, HAUS4, HCN4, HDAC6, HDDC3, HDHD2, HDHD3, HEG1, HESX1, HILPDA, HIP1, HLF, HM13, HMG20A, HMGA1, HMGCR, HMOX1, HOMER2, HOOK3, HOXA13, HRAS, HSD11B1L, HSD17B6, HYAL2, ICAM5, IDH2, IFT140, IGFBP5, IGIP, IL11, IL17RA, IL6R, ILK, IMP3, INPP5D, INSIG1, INSM1, INTS15, IP6K1, IQCJ-SCHIP1, ISCU, ITGA2B, ITGA9, ITGAV, ITPR3, JUN, KATNAL1, KAZALD1, KCNAB1, KCNH3, KCNJ4, KDELR3, KIAA1217, KIAA1614, KIAA1958, KIAA2013, KIF1A, KIF5C, KLF7, KLF9, KLHL42, KLHL5, KNDC1, KNSTRN, KRAS, KREMEN2, KRTAP21-2, KYAT1, L1CAM, L2HGDH, LAMA1, LAMA3, LAMB1, LAMC2, LANCL2, LAPTM4A, LARGE2, LBH, LCORL, LCP1, LDHA, LDHC, LDLRAD4, LGALS3, LGR4, LHX4, LHX6, LIF, LIPT1, LLPH, LMBRD2, LNPK, LONRF3, LOX, LOXL2, LPCAT1, LPCAT4, LRIF1, LRIG3, LRP1, LRP2, LRP8, LRRC20, LRRC37A3, LRRC57, LRRC8D, LRRFIP1, LSM10, LSM11, LTBP4, LYPD1, LYSMD2, MAD2L1BP, MAGEB2, MAGI3, MAMLD1, MAN1B1, MAP3K12, MAP3K15, MAP3K3, MAPK10, MAPK1IP1L, MAPK3, MAPK8IP2, MAPT, MAST1, MAT1A, MATK, MDH1B, MDM2, MED18, MED26, MED29, MEIS3, MELK, MESD, METAP1D, METTL1, MEX3D, MFAP4, MFSD11, MGAT3, MGAT4A, MGME1, MIB1, MICAL1, MLLT11, MMD, MOB1B, MON1A, MOXD1, MPZL2, MPZL3, MRM3, MRPL1, MRPL15, MRPL17, MRPL23, MRPL40, MRPL57, MRPS12, MRPS17, MRTO4, MSI2, MSX2, MT-CYB, MT-ND1, MTMR1, MTPN, MUC19, MUL1, MXRA7, MYB, MYH15, MYO15B, MYT1, NAB1, NACC2, NAGPA, NAP1L2, NDNF, NDRG1, NDRG4, NDUFAF1, NDUFAF4, NDUFAF8, NDUFS1, NECAP2, NECTIN4, NEDD9, NEIL2, NES, NEU1, NFATC4, NFKBIA, NGFR, NID1, NIP7, NIPA1, NIPSNAP1, NIPSNAP2, NKAIN2, NKX2-5, NME1, NNT, NOG, NOL9, NONO, NOP16, NOP2, NOTCH3, NOTUM, NPC1L1, NPTX1, NR2C2AP, NRCAM, NRG2, NRN1, NT5E, NT5M, NUDT16L1, NUPR1, OLFM2, OPHN1, OPRL1, OSBPL8, OSER1, OTUD3, P2RX1, P3H1, P4HA1, P4HA2, PADI2, PAIP2, PAIP2B, PALD1, PALLD, PALM3, PAPSS1, PAQR6, PARP3, PATJ, PCCA, PCCB, PCDH20, PCGF3, PCK1, PCLO, PCSK4, PCTP, PDE7A, PDZD4, PEX10, PFKFB3, PFKM, PGK1, PGM1, PGM2L1, PHACTR1, PHF7, PHLDA3, PHLDB2, PHLDB3, PIANP, PIGC, PIK3CD, PITPNM1, PKNOX2, PLAAT1, PLAC1, PLAU, PLD1, PLEKHA8, PLEKHB2, PLEKHG4, PLK3, PLPPR3, PLS1, PLXND1, PNO1, POC1B, POLN, POLR1G, POLR2L, POP1, POP4, POP7, PPAN, PPCS, PPM1J, PPM1L, PPP1R13L, PPP1R15B, PPP1R16B, PPP4R4, PRDM1, PRDM10, PRDM11, PRELID2, PRKAA2, PRKAR2A, PRKCA, PRKCH, PRMT6, PRR22, PRR5, PRRT3, PRSS12, PRSS35, PSEN2, PSPH, PSTPIP2, PTH1R, PTMS, PTPN11, PTPRJ, PTRH2, PUS1, PYCR3, QTRT1, R3HCC1, RAB1A, RAB26, RAB27B, RAB32, RAB3A, RAB3C, RAB6B, RABGAP1, RAD21, RAI14, RAMAC, RAPGEF5, RASA1, RASD2, RASGRP2, RB1, RBM33, RBM47, RBM4B, RBPMS2, RCAN2, RCBTB2, RCE1, RDH14, RELB, RELL2, RERG, RET, RFESD, RGS14, RHBDL3, RHOA, RHOB, RHOBTB1, RHOG, RHOH, RHOQ, RIOK2, RIPOR2, RMDN2, RND2, RNF144A, RNF152, RNF169, RNF25, RNFT1, RORA, RP9, RPL13A, RPL3L, RPP25L, RPP38, RPP40, RPS27L, RPS6KA2, RPS6KA4, RPUSD1, RPUSD2, RRAGC, RRP1, RRP9, RTF1, RTL9, RTN1, RTN4, RWDD3, RXYLT1, SAC3D1, SACK1D, SAFB2, SAMD14, SAP30BP, SAT1, SCAMP5, SCAND1, SCARA5, SCD, SCN11A, SCNN1A, SCO2, SCRN1, SCUBE1, SDC2, SDCBP, SDHAF4, SDK2, SDSL, SEC14L1, SEC23A, SEC24A, SELENOP, SEMA3D, SEMA4G, SEMA6B, SERINC2, SERP1, SERPINE1, SERPINE2, SERPINI1, SERTAD1, SERTAD3, SESN3, SETD9, SETMAR, SF3B4, SFR1, SFXN1, SFXN3, SH2D5, SH3BP5, SHANK1, SHANK2, SHISAL1, SHLD1, SHLD3, SKAP2, SLC16A6, SLC16A9, SLC19A1, SLC25A20, SLC27A6, SLC2A3, SLC2A4, SLC30A3, SLC31A1, SLC35E2B, SLC35E4, SLC35F1, SLC36A4, SLC37A4, SLC40A1, SLC43A2, SLC44A3, SLC4A7, SLC52A2, SLC5A3, SLC61A1, SLC6A17, SLC6A6, SLC9A5, SLC9A9, SLCO5A1, SMC1A, SMIM14, SMPD1, SMS, SNAPC3, SNORC, SNRPA1, SOCS2, SOD2, SOX13, SOX4, SPAG4, SPAG7, SPATA20, SPHK2, SPICE1, SPMIP4, SPRY4, SPSB4, SQLE, SREBF2, SRGN, SRSF8, SSC4D, STAG1, STING1, STK33, STMN1, STUM, STX1B, STX2, STXBP1, SULT1C2, SURF2, SYNGR3, SYT11, SYTL5, TAC1, TAF7L, TBC1D1, TBC1D13, TBC1D26, TBC1D9, TBCC, TCEAL7, TCF24, TESK1, TET1, TEX10, TFAP2A, TFIP11, THAP10, THBS3, TIGD2, TIMCC, TIMELESS, TIMP3, TLCD4, TLE2, TMCO4, TMED8, TMEM106B, TMEM143, TMEM144, TMEM150A, TMEM170B, TMEM255A, TMEM38A, TMEM41B, TMEM47, TMEM50B, TMEM52, TMEM59L, TMEM65, TMEM80, TMEM86A, TMT1B, TMTC1, TNFAIP3, TNFRSF10B, TNFRSF14, TNFRSF8, TOE1, TOR1A, TP53I11, TP53I3, TPGS1, TPH2, TPPP3, TPRG1L, TRAF4, TRAF7, TRAK2, TRIAP1, TRIM2, TRIM55, TRIM7, TRIQK, TRMO, TRMT1, TRMT61A, TRUB2, TSC22D3, TSPAN11, TSPAN7, TSR3, TSSC4, TTC3, TTC9, TTPAL, TUBA1A, TUBB, TUBB3, TUT1, TXNDC15, TXNRD3, UAP1L1, UBALD2, UBASH3B, UBE2D4, UBQLN2, UBTF, UBXN8, UMPS, UPK1A, UPK1B, UQCC3, UQCC4, USO1, USP32, USP45, USP51, UTP14A, UTP15, UTP20, UVSSA, VASH1, VASN, VAT1, VLDLR, VMA12, VPS37B, VSIR, WDR53, WDR54, WDR74, WDR77, WFIKKN2, WIPI1, WWTR1, XK, YIPF1, ZBTB8B, ZBTB9, ZC3H6, ZCCHC8, ZDHHC6, ZFAND2A, ZFC3H1, ZFP69, ZGRF1, ZIK1, ZMAT1, ZMPSTE24, ZNF10, ZNF112, ZNF134, ZNF16, ZNF165, ZNF18, ZNF180, ZNF232, ZNF268, ZNF296, ZNF300, ZNF304, ZNF329, ZNF331, ZNF365, ZNF367, ZNF394, ZNF408, ZNF416, ZNF419, ZNF420, ZNF461, ZNF467, ZNF502, ZNF516, ZNF528, ZNF530, ZNF551, ZNF574, ZNF579, ZNF582, ZNF583, ZNF593, ZNF594, ZNF596, ZNF606, ZNF678, ZNF688, ZNF703, ZNF75A, ZNF765, ZNF783, ZNF79, ZNF879, ZNHIT2, ZSCAN16, ZYG11A
Column: 41467_2017_1359_MOESM6_ESM.xlsx-f-MiPs_ctrl_vs_f-MiPs_PMC-id
Caption: over 6,000 genes differentially regulated between MAB-MiPs treated with pro-myogenic cocktails and untreated, and **3**  Supplementary Data 3

Genes (741): ABHD1, ABI3BP, ACAD10, ACADL, ACCS, ACOX2, ACP1, ACP2, ACSS1, ACTA2, ACTR1B, ACTR6, ADA, ADAMTS3, ADGRB2, ADPRH, AGAP2, AGMAT, AHCYL1, AK4, ALDH1A2, ALDOA, ALDOC, ALG1, ALG14, ANKRD9, ANTXR1, AP3B2, AP5Z1, APOL2, ARF4, ARG2, ARHGAP19, ARHGEF6, ARID3A, ARL5B, ARL6IP1, ARL6IP6, ARMH1, ARMH4, ARPC4, ARRDC3, ARSG, ASCC2, ASGR1, ATF5, ATG2A, ATL1, ATMIN, ATP1A3, ATP1B2, AVEN, B3GNT8, B4GALT7, BCL7C, BLNK, BMP6, BMP7, BNIP3, BNIP3L, BRD3OS, BRI3BP, BRMS1, BRSK2, BSN, BTBD9, BTG2, C11orf96, C14orf132, C1QL1, C1QTNF12, C1orf53, C2orf68, C3, C5AR1, C8orf48, CA11, CACNB4, CACNG8, CALCB, CALU, CAMTA1, CAPN5, CASD1, CBFB, CBX6, CC2D2A, CCDC57, CCDC89, CCN1, CCNJL, CD19, CD83, CD8A, CD9, CDC45, CDHR1, CDS2, CENPF, CFAP184, CFAP221, CFAP43, CFAP44, CFAP70, CHGA, CHGB, CHST15, CLBA1, CLCA2, CLDN6, CLN6, CMAS, CMTR2, CNN2, CNN3, COL13A1, COL16A1, COL23A1, COL27A1, COPB2, COX19, CRELD1, CRHR1, CRIP2, CRLF1, CRY1, CSF1, CSNK1G1, CSRP2, CTH, CTSA, CTSB, CTSO, CXorf38, CYB561D1, CYB5D1, CYP1A1, CYP26B1, CYRIB, DCDC1, DDRGK1, DDX49, DGAT1, DGUOK, DHPS, DHRS2, DHTKD1, DHX34, DIS3L, DMAP1, DNAAF1, DNAH14, DNAH17, DOCK4, DOLK, DPP9, DPY19L2, DRC3, DUSP15, DUSP18, DUSP22, E2F5, EBF2, EBF4, EDA2R, EEF1A2, EEIG1, EFEMP1, EGFL7, EGLN3, EGR1, ELSPBP1, EMC10, EMILIN2, EML2, EMP1, ENO2, ENTPD4, EOGT, EPDR1, EPHA6, ERH, ERI2, ESPNL, ETV5, F12, F8, FAAH, FADS1, FAHD2A, FAIM, FAM216A, FAM219A, FAM221A, FAM50B, FAS, FBXL16, FBXL17, FCHO1, FDFT1, FDPS, FDXR, FERMT1, FES, FGF19, FGFR4, FGFRL1, FGGY, FHAD1, FKBP10, FKBP14, FKBP1B, FMO4, FNDC5, FOXD4, FRK, FRMD4A, FRMPD2, FSCN1, FUT4, GABARAPL1, GABBR2, GABRB3, GABRD, GALNT18, GAN, GASK1B, GBA1, GCH1, GDAP1, GDF15, GDPD1, GFI1, GK5, GLIS3, GLMP, GLRX, GLS2, GNG11, GNG2, GOLGA2, GOLGA7B, GOLT1B, GPC2, GPCPD1, GPT2, GRHL3, H2BC11, HACD1, HAGHL, HARS1, HBQ1, HBS1L, HES1, HES6, HESX1, HILPDA, HK2, HLF, HMGA1, HMGCR, HMGN2, HMOX1, HNRNPU, HOMER2, HOXA4, HOXA9, HOXC4, HPS6, HSD11B1L, HSD17B6, HSD3B7, ICA1L, ICAM5, IDH2, IER3, IER3IP1, IFIT2, IFT56, IFT70A, IGFBP2, IGIP, IKBKE, IL11, IL17RA, ILK, INA, INPP5D, INSIG1, INSIG2, INSM1, IP6K1, IQCH, IRF7, ITGA2B, ITGAV, ITIH6, IVNS1ABP, JAKMIP1, JUN, JUND, KAZALD1, KCNC1, KCNJ11, KCNJ4, KDELR2, KDELR3, KIF1A, KIF25, KIF3B, KIF5C, KIF6, KIT, KLF15, KLF16, KLF9, KLHL42, KLLN, KNSTRN, KREMEN2, KYAT1, KYAT3, LARP1B, LBH, LCORL, LDHA, LHX4, LIAT1, LIF, LIMK2, LMAN1, LMOD1, LONRF3, LOX, LOXL2, LPCAT1, LPCAT4, LRP2, LRP8, LRRC49, LRRIQ1, LRSAM1, LYPD1, MAFA, MAFB, MAGEB6, MAN1B1, MAP2K1, MAP3K15, MAPK1IP1L, MAPK8IP2, MAST1, MCEE, MDH1B, MDM2, MED29, MEF2C, METAP1D, MFAP3, MGAT3, MGAT4A, MGME1, MIB1, MICU2, MIER2, MLLT11, MMD, MMP24, MNX1, MOB4, MOK, MORF4L2, MOXD1, MPZL3, MRPL42, MRPS34, MSMO1, MT-ATP6, MT-CYB, MT-ND1, MT-ND3, MTCL3, MTFR1, MYO3A, MYT1, N4BP3, NAP1L2, NCOA5, NCOA6, NDRG1, NDRG4, NDUFAF8, NDUFS1, NECTIN4, NFATC4, NGFR, NHLRC3, NIPAL2, NIPSNAP1, NKAIN1, NKAIN2, NKX3-1, NLRC5, NOG, NONO, NOTCH3, NOTUM, NPAS1, NPTX1, NRARP, NRN1, NRTN, NSMF, NUDT8, NUP214, NUP62CL, NUPR1, NUTM2D, NXT2, OLFM2, OPRL1, OSBP, P3H1, P3H4, P4HA1, P4HA2, PACRG, PAICS, PAIP2B, PALLD, PAQR6, PARP2, PARP3, PARVA, PCCB, PCIF1, PCK1, PCLO, PCNX2, PCSK4, PCYOX1L, PDIA5, PER2, PEX12, PGAM1, PGK1, PGM1, PHLDA3, PIGM, PIH1D2, PIP5K1C, PITPNM1, PKM, PKNOX1, PKNOX2, PLA2G15, PLAU, PLEKHG4, PLPP5, PLPPR3, PLS1, PMAIP1, PNCK, POC1B, PODXL2, POLI, POLR1A, POLR3G, POP1, PPARG, PPDPF, PPIC, PPM1J, PPP1R13L, PPP1R14C, PPP4R4, PRAG1, PRELID2, PRKAR1B, PRKCA, PRKCH, PRRT3, PRSS12, PSD4, PSPH, PTGES3, PTMA, PTMS, PTPN1, PTPN11, PTPRJ, PYCR3, QPCTL, QTRT1, R3HCC1, RAB1A, RAB22A, RAB27B, RAB36, RAD23A, RADIL, RADX, RALA, RAPGEF3, RARG, RASGRP2, RBM33, RBPJ, RBPMS2, RCAN2, RCBTB2, RDM1, RECK, REEP3, RELL2, RFESD, RGS14, RGS7, RIN3, RMDN2, RNF152, RNF169, RORA, RPE, RPL3L, RPS27L, RRAS, RSPH1, RTN1, SACK1H, SAMD15, SAMD4B, SAMD9, SAT1, SC5D, SCAMP5, SCARA3, SCD, SCN3B, SCN4A, SDSL, SEC23A, SEC24A, SEC24D, SEC61G, SELENOM, SELENOP, SERP1, SERTAD1, SETD1B, SETD9, SETMAR, SF3B4, SGPP1, SH2D5, SH3PXD2A, SKA2, SLC16A14, SLC16A6, SLC16A9, SLC23A2, SLC25A13, SLC2A11, SLC30A3, SLC33A2, SLC36A4, SLC39A7, SLC40A1, SLC43A2, SLC44A3, SLC4A7, SLC50A1, SLC61A1, SLC6A17, SLC6A6, SLC9A5, SLC9A9, SMIM14, SMIM24, SMPD1, SMPX, SNAPC3, SNCA, SNRK, SNRNP48, SNRPA1, SOCS2, SOX4, SPACA6, SPAG17, SPAG4, SPAG7, SPEF2, SPMIP4, SPSB4, SQLE, SREBF2, SRSF6, SRSF8, STAG1, STARD4, STK33, STMN3, STOML1, STOX1, STRAP, STUM, SULT1C2, SUMF1, SURF2, SYK, SYNE1, SYNGR3, SYT11, SYT14, SYT17, TAF7L, TAMALIN, TBCA, TCEA1, TCF24, TCTN1, TENM3, TFAP2A, TFIP11, THNSL1, THRB, TK2, TLCD4, TLE2, TLE5, TM6SF1, TMBIM6, TMCO4, TMED8, TMEM121B, TMEM127, TMEM144, TMEM145, TMEM154, TMEM234, TMEM245, TMEM255A, TMEM263, TMEM38A, TMEM41B, TMEM59L, TMEM65, TMEM80, TMPPE, TMSB4X, TMT1B, TNFRSF12A, TNFSF4, TNRC6A, TNS2, TP53I11, TP53I3, TPD52, TPGS1, TPI1, TRAF7, TRAK2, TRAM2, TRIM14, TRIM21, TRIM22, TRIM25, TRIM26, TRIM38, TRIM67, TRIM7, TRIP10, TRMT11, TSC2, TSC22D3, TSKU, TSNAXIP1, TSPAN7, TSPO, TTC19, TTC3, TTPAL, TXLNB, UAP1L1, UBE2D4, UBE2K, UBE2M, UBQLN2, UBXN11, UCHL5, ULBP2, UQCRC1, USO1, USP40, USP45, UTP14A, UTP20, UVSSA, VASN, VAT1, VBP1, VLDLR, VPS41, VPS45, VWA5A, WDR54, WDR73, WIPI1, ZBTB10, ZBTB9, ZC3H4, ZDHHC6, ZFYVE26, ZGRF1, ZHX2, ZIK1, ZMAT1, ZMYND11, ZNF10, ZNF112, ZNF117, ZNF134, ZNF142, ZNF268, ZNF300, ZNF319, ZNF331, ZNF367, ZNF442, ZNF467, ZNF471, ZNF512B, ZNF547, ZNF551, ZNF594, ZNF596, ZNF75A, ZNF776, ZNF79, ZNF879
Column: 41467_2017_1359_MOESM6_ESM.xlsx-f-MiPs_ctrl_vs_f-MiPs_AMC-id
Caption: over 6,000 genes differentially regulated between MAB-MiPs treated with pro-myogenic cocktails and untreated, and **3**  Supplementary Data 3

Paper: PMC5665910
